Source: Rummagene, which extracts columns of genes from supplementary tables. Genes are given as human symbols even where the study used another organism, and not in the table's order.

Genes (11): BMP1 CREB5 DHFR DICER1 DTL H3-3B MCM6 MMP16 MSH6 TYMS ZEB2
Column: oncotarget-06-24463.nxml--TRIP
Caption: only about 6% overlap with the 2447 non-filtered targets. Based on this, we identified **1**  Selected Targets Identified By TRIP and Non-Trip ApproachesTargetWNKPHBELMO1RUNX1T1BMP15

Paper: PMC4695198
